Paper: PMC5008315
Gene lists read by software from the paper's tables and supplementary files (Rummagene). Names were converted to human gene symbols, whatever the organism studied; row order is not kept.

Column: oncotarget-07-21686-s004.xlsx-Sheet1-Table_S3_Module_score_pearson_correlation_coefficients; oncotarget-07-21686-s002.xlsx-Sheet1-Unnamed_1
Caption: the pooled population are depicted in Figure 1 (Pearson's coefficient correlations are listed in **Supplementary Table S3**)
Genes (13): AURKA, VEGFA, STAT1, IGF1, E2F3, CASP3, MYC, PTEN, SRC, PLAU, ESR1, ERBB2, PIK3CA

Column: oncotarget-07-21686-s003.xlsx-Sheet1-Table_S2_Summary_of_the_subtype-specific_gene_module_compositions_and_corresponding_coefficients
Caption: listed in Supplementary Table S6. Compositions and weights of the modules are listed in **Supplementary Table S2**
Genes (61): ATP5IF1, ARHGEF6, APOL6, CXCL13, ADAMTS12, SP140L, HPS5, NPTX1, HLA-G, JCHAIN, POU4F2, RBBP4, MAN2B1, SPIB, LY9, RGS3, NOTCH1, CHST8, QPRT, SERPINB4, TAAR2, P4HA1, NFE2L3, ACP5, NUP62, DPF2, SNX17, PSME1, MATN3, TRA2B, ITGB4, CASP8, STEAP4, M6PR, DGCR2, FEN1, ING4, EAF2, ZFP2, PSMB9, TNFRSF9, CXCL9, SRSF9, SYTL2, FUZ, RAB9A, INPP5B, ARNT2, DAGLA, PRDM16, PNKP, GBP1, JADE2, SERPINB6, CXCR3, XCL1, GZMB, SLC1A4, RARS1, PDIA6, EHBP1L1

Column: oncotarget-07-21686-s003.xlsx-Sheet1-Unnamed_2
Caption: listed in Supplementary Table S6. Compositions and weights of the modules are listed in **Supplementary Table S2**
Genes (142): SULT1A1, RARRES2, RBMS2, RFK, CHD8, HSPB1, REXO4, MYBPC1, PDE7B, F5, TFPI, ITGB5, RSU1, CFAP410, IKZF5, EDN2, UPK1A, TLE5, SLC39A14, RAB17, ITIH4, SLITRK5, TTF2, TEX30, CD1A, MEAK7, UBXN6, MDM4, FCGR2A, BUD31, POU2F2, C5AR1, DBN1, PLAU, ABRAXAS2, PRKACB, EPHB4, DNAAF11, NEFH, ZBTB44, FABP3, ASS1, BLOC1S1, VGF, MAML3, DDX31, ARPC5L, CLCA2, UNC93B1, CNOT7, NECTIN2, SCN1B, TAX1BP3, FRS2, MTSS1, ZNF143, CERS4, RASL12, ACSM1, SUPT7L, WDR13, PLS3, SPP1, NPAS3, SSH1, PSME3IP1, ANKRD11, ETV5, CDKN1A, ITPR1, TNKS, DOK3, TXLNG, EGLN3, ACE, DENND4B, PDGFC, TRAM2, VASH2, SVEP1, SPOP, IRF7, FPGS, CDH3, REL, ACADSB, NDN, CRACDL, MPG, GMPPB, MAP3K13, FLRT3, SNPH, PIEZO1, CSNK1E, BAZ1A, IKZF4, LSM14B, ARPC1B, NFKBIA, RBM15, NIPSNAP1, PEX13, PHIP, ATMIN, STAT5B, SLC35H1, BCLAF1, LRPAP1, NLRX1, NRP1, PLAUR, SMG8, CARD8, ITGAV, MRPS16, GNAO1, LIFR, TMEM165, ADCY9, ABCC4, NMU, TRIM29, FOXO3, COA3, ATP2A3, PER3, PID1, DNALI1, ELP3, KLHL22, COX4I1, FEM1B, WWTR1, LMTK2, KPNA5, GIGYF2, INPP5D, SMARCE1, DACH1, GULP1, C2CD5

Column: oncotarget-07-21686-s003.xlsx-Sheet1-Unnamed_4
Caption: listed in Supplementary Table S6. Compositions and weights of the modules are listed in **Supplementary Table S2**
Genes (59): SERPINA4, LEMD3, PCLAF, GARNL3, NAA38, DONSON, SLITRK5, PNN, ECT2, USP12, KPNA2, LARP4, EZH2, OFD1, FAT2, ABCC5, MYRF, AMELX, ELOC, TRIM26, PSMD1, PSRC1, SRSF11, GINS1, CDC45, TROAP, RFC4, KLHL27, SLC35A3, PKMYT1, RAP2C, RALA, SEC61G, SMC4, SHCBP1, PRC1, ADGRG1, ARPC5L, MCM6, RBBP7, TAF11, BRDT, NSDHL, UBE2C, NAA50, TAF2, KCNK3, MYEF2, BRCA2, VIL1, PSMC3IP, NEMP1, RAD21L1, NUSAP1, TALDO1, SPDL1, DUT, KIF4A, MAD2L1

Column: oncotarget-07-21686-s003.xlsx-Sheet1-Unnamed_6
Caption: listed in Supplementary Table S6. Compositions and weights of the modules are listed in **Supplementary Table S2**
Genes (18): COX7B, CFAP20, PDCD4, CTSV, PIR, TEDC2, PFDN1, PPP3R1, DIAPH3, SCUBE2, PSMC1, CYCS, RABIF, ADM, UBE2A, PLCH1, RALA, STC2
